Paper: PMC11645450
Source: Rummagene, which extracts columns of genes from supplementary tables. Genes are given as human symbols even where the study used another organism, and not in the table's order.

Column: MCO2-5-e70036.nxml-TABLE_1-DUB
Genes (42): BAP1, CYLD, OTUB1, OTUB2, OTUD1, OTUD4, OTUD5, OTUD7B, OTULIN, TNFAIP3, UCHL1, UCHL3, USP1, USP10, USP11, USP12, USP13, USP14, USP15, USP17L2, USP18, USP2, USP20, USP22, USP25, USP26, USP27X, USP28, USP29, USP30, USP35, USP36, USP37, USP38, USP39, USP4, USP48, USP5, USP7, USP8, USP9X, YOD1

Column: MCO2-5-e70036.nxml-TABLE_2-Target
Genes (18): BAP1, COPS5, OTUB1, OTUB2, OTUD3, OTUD7A, OTUD7B, UCHL1, USP1, USP10, USP11, USP21, USP22, USP28, USP48, USP7, VCPIP1, ZRANB1
